Paper: PMC12490468
Source: Rummagene, which extracts columns of genes from supplementary tables. Genes are given as human symbols even where the study used another organism, and not in the table's order.

Column: acc-63-501.nxml-Table_1-Gene
Genes (5): SDHD, RET, NF1, VHL, SDHB
